Paper: PMC10026899
Source: Rummagene, which extracts columns of genes from supplementary tables. Genes are given as human symbols even where the study used another organism, and not in the table's order.

Column: KCCY_22_2155016.nxml--Gene
Caption: IL1βIL6TNFαβ-actinGPX4COX2NRF2SLC7A11HO-1
Genes (5): HMOX1, GPX4, SLC7A11, IL6, MT-CO2
